Source: Rummagene, which extracts columns of genes from supplementary tables. Genes are given as human symbols even where the study used another organism, and not in the table's order.

Genes (6): CD9, CD81, CD37, CD63, CD82, CD151
Column: fimmu-09-01644.nxml--Tetraspanin
Caption: tetraspanins that influence leukocyte migration and their mechanisms of action are summarized in Table **1**  Roles of tetraspanin family members in leukocyte–endothelial cell interactions, recruitment, and migrationCD9CD37CD63CD81CD82CD151Tspan5 and Tspan17 (TspanC8 family members)

Paper: PMC6060431
